Paper: PMC7536980
Gene lists read by software from the paper's tables and supplementary files (Rummagene). Names were converted to human gene symbols, whatever the organism studied; row order is not kept.

Column: JCP-236-2959.nxml--Gene_name
Genes (50): ATG5, APOE, PPP1CA, MB, EGFR, MTOR, G6PD, ITPA, B2M, TIMM8A, HMGB1, PML, KPNA2, PAK1, TGFB1, NFKB1, APP, MAPK14, ITCH, CDC42, HMOX1, HSPA4, UBL5, TRPV1, ALB, MAPK8, CTSB, SARS2, STAT1, AKT1, MGMT, LIMS1, EEF1A2, ZC3HAV1, IDH2, IFITM3, PARP1, IL38, MAPK1, RB1, PRKAA1, SLTM, BSG, ANPEP, CASP3, CAV1, IL18, KPNB1, COL4A2, COPB2

Column: JCP-236-2959-s004.xls-Sheet1-Supplementary_Table_2_SARS-CoV-2_COVID-19-related_genes_from_GencLip3
Genes (270): CCL2, MB, IL4, CMIP, JUN, MAPK3, ABL1, NCAM1, ACE, DPP4, STING1, IL6, CD68, HSPA4, CCL5, CCL3, GGT1, REN, IL1A, TNNI3, ATG5, CTCFL, PGF, CD4, CHRM3, IFNB1, HAVCR2, ICAM3, ALK, APOE, HLA-A, MME, IL2, FLT3, PAX2, CASP3, CARD8, EPHX2, PLAT, IFIH1, EEF1A2, TNFSF10, IBTK, COL4A2, TLR4, HLA-E, CCR5, TNF, ITPA, TRPV1, GSTT1, MASP2, KANTR, P2RX7, ATF4, ERN1, G6PD, OMA1, KIT, CD209, VEGFA, TLR7, IFITM3, PCSK9, CALCA, CDC42, AVEN, SLC6A19, JAK1, CXCL10, IL38, STAT1, MS4A1, KLRC1, CCL4, KLK4, BCL2L1, LPA, TIMM8A, TLR5, HLA-DRB1, IL13, ADIPOQ, AVP, MBL2, IL7, PARP1, MAPK8, TGFB1, RTL6, ZC3HAV1, ITCH, ENPEP, IL22, IL1B, USH1G, TP53, IFIT1, ALB, SLC5A2, CLOCK, MTOR, PRKAA1, LAG3, RB1, HIF1A, PAK1, IL23A, SHH, KPNA2, SPECC1, SERPINB3, PDE4A, ABL2, HSP90AA1, IDH1, WFDC2, TLR8, HMOX1, PPP1CA, HLA-DPB1, P2RY12, OXT, KPNB1, ERVW-1, EDNRB, CXCL8, CCL7, NFKB1, MEFV, SCN1A, LIMS1, CTSB, C3, CASP1, TLR2, IL17A, CLEC4M, ANPEP, TRPV4, IFNG, CHRNA4, PDCD1, AHSG, IL6R, HSPA5, NLRP3, ABO, ADAMTS13, SLTM, KNG1, CD163, ROS1, MPO, SH2D3C, GGTLC1, TMPRSS11D, EIF2AK3, EPCAM, B2M, IKZF2, IL37, SOD3, EAF2, PTGS2, CPA6, LRCH1, IDH2, F10, PLP2, CYBB, AR, SAA1, JAK2, MAS1, OXCT2, ENDOU, IKBKB, BCL2, TRAF3, CD79A, MRO, APP, ADGRV1, UGT1A1, MAPK1, MAPK14, ATF6, CD177, FBLN5, EGR3, GNLY, CTSL, PIGL, HMGB1, AGTR1, SARS2, COPB2, BCAR3, CAV1, CD8A, REG1A, FURIN, UBL5, CSF1, CSF2, IFNA1, GLP1R, NODAL, SLAMF8, PLG, TTLL5, SOD1, FGL2, CABIN1, AGTR2, ANGPT2, IL10, LATS1, PIKFYVE, TMPRSS4, AGT, ASRGL1, IL1RN, SH2D3A, THPO, KRT19, TTR, MGMT, CD40LG, GZMB, RHNO1, EPO, EGFR, GPT, PPIA, CSF3, MARCO, CD14, IL18, SAV1, PROS1, CR2, BST2, CRP, AKT1, RNF130, CEACAM5, PPARA, TPCN2, DNASE1, IGF1, TNFSF13, VTN, KDR, SLC7A9, NFKBIA, TSPO, RIDA, SFTPD, ACE2, BSG, TMPRSS2, NPPB, ADAM17, BTK, IL5, PML, VIP, CTRL

Column: JCP-236-2959-s001.xls-Sheet1-Supplementary_Table_3_PPI_analysis_of_SARS-CoV-2_COVID-19-related_genes_from_GencLip3
Genes (196): EIF2AK3, IBTK, IL22, AHSG, ACE, APOE, AGT, IL17A, PML, TNFSF10, CD8A, G6PD, SPECC1, CDC42, KIT, BCL2, CSF3, IL1A, HIF1A, FLT3, IDH2, PAX2, SOD3, IL18, AGTR1, AVP, CRP, EPHX2, ABL2, HLA-E, KNG1, CLEC4M, VEGFA, NFKB1, IL1B, ERVW-1, MME, MASP2, TNNI3, CXCL10, CASP3, PGF, TTR, IL10, IGF1, IL6R, BST2, NFKBIA, CD40LG, AGTR2, KPNA2, CD209, ANGPT2, JUN, JAK1, RHNO1, NPPB, IL23A, TNF, TP53, CARD8, RB1, CSF2, ATF4, HLA-A, CYBB, TMPRSS2, ADIPOQ, TLR4, CD177, MAPK3, EGFR, MPO, CSF1, SHH, MTOR, MBL2, ABL1, JAK2, STAT1, KPNB1, CALCA, ATG5, SARS2, B2M, SAV1, TGFB1, IFNB1, TRPV1, SOD1, GPT, IL2, SH2D3C, CCL2, REN, AKT1, CR2, SERPINB3, PAK1, P2RY12, LATS1, IL1RN, HSPA5, HSP90AA1, SLTM, ALK, PLAT, MS4A1, CAV1, ATF6, ERN1, MGMT, PLG, BTK, HLA-DRB1, SLC5A2, TLR5, NCAM1, MB, PPARA, IFNA1, KLRC1, ACE2, PPP1CA, TLR7, PCSK9, IL13, CCR5, IFIH1, GLP1R, IL7, EPO, ADAM17, PTGS2, ANPEP, KDR, CCL5, CCL3, TMPRSS4, CTSB, VIP, KRT19, CD14, HAVCR2, MAPK8, IDH1, ZC3HAV1, CHRM3, BCL2L1, ALB, HLA-DPB1, DPP4, GZMB, TLR8, BSG, APP, SAA1, IKBKB, CXCL8, AR, HSPA4, SLC6A19, CD163, LPA, TLR2, CABIN1, ITCH, PDCD1, MAPK14, IFNG, TRAF3, GGT1, NLRP3, EDNRB, PARP1, HMOX1, IL6, C3, STING1, FBLN5, IFITM3, CASP1, FURIN, KLK4, IL4, CD68, HMGB1, PRKAA1, IL5, PROS1, USH1G, GNLY, IFIT1, CCL7, PPIA, CCL4

Column: JCP-236-2959-s001.xls-Sheet1-Unnamed_1
Genes (191): JAK1, SH2D3A, NODAL, GLP1R, KNG1, IL4, IL1A, BSG, PARP1, CD40LG, OXT, CSF2, CCR5, IL10, LATS1, PCSK9, SLC7A9, TLR4, SPECC1, RB1, NLRP3, TNFSF10, SOD1, PROS1, CXCL8, CD68, IL23A, CTSL, ATG5, MAS1, ANPEP, CD14, CRP, HLA-A, JUN, HIF1A, P2RY12, KLK4, CCL7, ACE2, MAPK3, SAA1, IFNB1, GZMB, TLR2, KPNB1, ANGPT2, CR2, LAG3, ADAM17, CD79A, BCAR3, IFNA1, LIMS1, CD163, IL1B, AHSG, PTGS2, IFIT1, CASP3, NFKBIA, HSPA5, STAT1, TNNI3, CAV1, TMPRSS2, KIT, IL13, IL6R, TGFB1, TTR, PRKAA1, HLA-DRB1, MTOR, ADGRV1, ATF6, CEACAM5, G6PD, AVP, NFKB1, CLOCK, IL37, EPO, IL1RN, BCL2L1, AKT1, HAVCR2, B2M, IL2, DPP4, MAPK8, HSP90AA1, RNF130, EGFR, PAK1, SLC5A2, APOE, VTN, GPT, LPA, IL17A, HLA-E, P2RX7, CDC42, AGT, CTSB, IL6, IDH2, CD8A, MBL2, CCL2, IL18, ACE, SOD3, HMGB1, MPO, AR, EPCAM, SAV1, BCL2, HLA-DPB1, ICAM3, IL5, PLG, GLI1, AGTR2, CSF1, CD209, IL7, MGMT, IBTK, IFIH1, TP53, CCL3, KLRC1, F10, TLR8, PLAT, PML, C3, CCL5, REG1A, PDCD1, VIP, CYBB, EDNRB, MAPK14, CXCL10, ADIPOQ, CARD8, IL38, MAPK1, HMOX1, SHH, CD4, CALCA, PIKFYVE, CSF3, IFNG, TNF, ZC3HAV1, FLT3, FBLN5, MEFV, TRAF3, REN, TNFSF13, PGF, CHRM3, TLR7, EIF2AK3, COL4A2, ABL1, BST2, ENPEP, THPO, CASP1, APP, ATF4, HSPA4, AGTR1, IDH1, CHRNA4, IGF1, STING1, ALB, JAK2, IKBKB, PPARA, KDR, MME

Column: JCP-236-2959-s003.xls-Sheet1-Unnamed_3
Genes (51): HMOX1, APOE, IL18, KPNA2, EEF1A2, ITPA, IL38, TRPV1, ATG5, CASP3, PPP1CA, LIMS1, CTSB, HLA-A, PML, APP, G6PD, HMGB1, KPNB1, CAV1, MGMT, RB1, TGFB1, SARS2, ZC3HAV1, MAPK1, ITCH, HSPA4, MTOR, ALB, NFKB1, ANPEP, AKT1, CDC42, MAPK8, B2M, PAK1, PRKAA1, BSG, SLTM, COL4A2, MB, EGFR, PARP1, MAPK14, IDH2, IFITM3, COPB2, STAT1, UBL5, TIMM8A

Column: JCP-236-2959-s002.xls-Sheet1-Unnamed_2
Genes (251): ITPR3, PSMD6, PSMD3, HLA-A, PPP2R5D, LAMB1, UBR4, GNB2, TSC2, ITPA, THBS1, STAT1, HMGB1, ITGB1, COMP, LIMS1, LLGL2, IFITM3, CDKN2A, GSK3B, RIPK1, PLCG1, GNG12, PXN, ITGB5, CCNA2, MB, DDB1, DCAF1, CUL1, ITGA5, ITGA1, PRKCI, BSG, UBE3A, COPB2, G6PD, RAC1, TAP1, PPP2CB, GNB1, SAP30, MAP2K3, EP300, NFKBIE, PARD3, NFKB2, MAP2K4, EIF2AK2, ELOB, PAK2, CDK2, ITCH, TAP2, NFKB1, NCOR2, AP1S1, PSMC6, GNG2, KPNB1, DDB2, HDAC1, ITGA6, LLGL1, MAVS, STAT2, HLA-B, ATP6V1E1, RB1, SCRIB, CASP8, SPP1, PSMD13, SKP1, ATP6V1F, ARHGEF1, RNF7, ATP6V1H, PPP2R5E, COL4A2, PML, DLG3, CUL4A, PSMD4, PLCB3, RELA, PSMD1, ADRM1, PSMC3, CDK1, EEF1A2, CRKL, CUL4B, CREB1, SNW1, ITGA2, PRKACB, CCNB1, PPP1CA, RHOA, CDC42, APAF1, SRC, GNAI1, AP1G1, MAP2K1, LAMA4, GNAS, PAK4, TGFB1, PSMD7, FADD, ATP6V1C1, COL4A1, NRAS, CCND1, PTK2, CRK, ELOC, RIGI, PRKCA, RAC2, LAMC2, ROCK2, TRADD, ATG5, CHD4, CTSB, TAPBP, TNR, PARP1, PPP2R1A, MAP2K2, STAT3, MAPK14, ITGA3, ATP6V1G1, GNAI2, APOBEC3C, CFL1, PARD6B, NHERF1, PRKCB, GNAI3, GRB2, KPNA2, MAPK8, MYD88, RBX1, LYN, TIMM8A, GNA11, COL1A2, ATP6V0C, NEDD4, ARHGEF12, BID, PPP3R1, AP1G2, HLA-C, IL18, PSMC4, IRF3, PPP3CA, ATP6V0A1, CALM3, MTOR, GNAO1, DLG1, ALB, ITGB4, PSMD11, PPP2R5C, RELN, USP7, CD44, EIF4EBP1, CTNNB1, CYCS, BCAP31, PIK3R2, TRPV1, ITGAV, PRKAA1, PRKACA, GNA13, HDAC2, SARS2, IKBKG, PSMD8, GNB4, PSMC2, ICAM1, APP, ATP6V1B2, AP1M1, MGMT, IL38, CAV1, PSMD12, GNAQ, CFL2, SLTM, PPP3CB, GNG5, PIK3R1, HMOX1, SAMHD1, PDIA3, PSMC1, ANPEP, FN1, IRAK1, PPP2R1B, SIN3A, CALR, TCIRG1, ROCK1, TRAF2, CDK6, RPS6KB2, RPS6KB1, UBL5, ISG15, RHEB, PSMD2, PPP2R2A, CASP3, CHUK, BAX, IDH2, MAPK1, APOE, TUBG1, PKM, PSMC5, APOBEC3B, LAMC1, B2M, EGFR, TBK1, ZC3HAV1, ATP6V1A, CUL5, AKT1, ATP6V0D1, COL6A1, PSMD14, HSPA4, AP1B1, PAK1
